Source: Rummagene, which extracts columns of genes from supplementary tables. Genes are given as human symbols even where the study used another organism, and not in the table's order.

Genes (73): E2F6 FOXM1 MGMT PARP1 LIG4 BRCA2 EXO1 BRCA1 PLK1 E2F5 CENPF RAD51AP1 POLN CDC6 NFKBID E2F2 POLG NFKB1 POLE4 XRCC3 POLDIP3 ATR CHEK1 POLM CDC20 SQSTM1 POLB CDC5L RAD54L POLQ CENPE POLE2 RAD51 E2F4 ATG5 E2F8 E2F3 ATG3 ATG4B POLA1 CHEK2 ATG4D XRCC1 AURKA NFKBIL1 CDC45 NFKBIZ NEK2 CLSPN CENPA POLD3 NFRKB ATG4A MELK XRCC2 CDC25A NFKBIE XRCC4 CCNB1 POLE CDC25C E2F1 RAD54B MAD2L1 LIG1 XRCC5 LIG3 CDK2 NFKBIA NFKB2 POLA2 CDC25B ATRIP
Column: NIHMS2085208-supplement-Multimedia_component_1.pdf-1-CCDC6_WTAURKAIP1

Paper: PMC12175492
